Gene lists read by software from the paper's tables and supplementary files (Rummagene). Names were converted to human gene symbols, whatever the organism studied; row order is not kept.

Genes (302): H2AZ2, NONO, COL4A2, KRT24, CENPV, TUBA4A, CKAP4, ECI1, PDIA6, TPM1, NPM1, HADH, CYB5R3, HSPD1, CYP27A1, CTNNA1, ACSL5, FKBP11, FGB, MANF, HMGCS1, RPS3, TECR, HSD17B4, PDIA4, CYB5B, BSG, RPL13, MARCO, MTARC1, ATP5PB, FN1, H1-0, SLC38A3, RPL10, TUBB1, SLC4A1, PRODH, PLEC, EPHX1, HADHA, BDH1, KRT20, HNRNPH1, CMAS, CHCHD3, COXFA4, NDUFA6, SOD1, RPLP0, HNRNPK, RPS12, ST7L, ACOX1, HSD17B13, SSBP1, MTARC2, ETFDH, TIMM50, HADHB, HNRNPAB, HSP90AA1, SEC31A, ACADM, SRSF7, TMT1B, RPS9, FGA, GLG1, CA3, ANXA1, AGMAT, SULT1A1, ECHS1, SPTBN1, RPS26, BHMT, CHDH, VAPB, ACTR3, DNAJA1, SEC61B, NDUFS4, H2BC17, RDX, AK4, TMEM256, SNX3, RPL18, TF, ATP5F1B, PICALM, GGT1, CYLD, ATP5PO, UGT2B15, COL1A1, RTN4, NIPSNAP1, GLUD1, LDHB, VDAC3, SND1, HNRNPC, PCBP2, HMGB2, KIF1B, FTCD, MT-ATP8, KTN1, ECH1, MYH9, REEP5, NDUFS7, GJB1, OTC, CYP2S1, TKFC, SUOX, RAB14, VAT1, CYP2E1, MDH2, RPL8, UGT1A6, ACACB, H1-4, SLC16A1, RPL32, UGT2B17, LASP1, NDUFB10, COL4A5, DDX5, HNRNPA2B1, USP40, ITGB1, EEF1G, RRBP1, COL1A2, SEC23A, HDLBP, KRT2, IQGAP3, SPTAN1, HNRNPA1, SLC27A5, PGRMC2, TKT, EHHADH, PPIB, TGM2, EGFR, SLC25A31, CFH, YWHAZ, SLC2A2, NDUFB11, MAL2, ADH6, KHDRBS1, DPP4, GSTA2, RPL7, SDHA, NDUFA2, RSL1D1, PRPH, CYP1A1, RPL23, APOE, FAM162A, FLNB, RPS11, VDAC1, RPS23, RPS2, NME2, UGP2, AADAC, LAMP1, H1-5, RAB10, RPL36A, FIS1, UGT1A3, GSTM5, ALDH2, H4C2, VCP, STOML2, GLYAT, EIF4A2, SSR1, ACSL1, ASGR1, PTGR1, RPS29, RPS5, ETFA, BCO2, COL6A2, HSPA9, REEP6, LETM1, H1-3, CPS1, ATAD1, CDH2, MTHFD1, ANK2, GSTK1, ATL2, SCCPDH, H3-5, RIDA, HNRNPA3, EIF2S1, ACLY, ALDH3A2, H2AX, RPS15, ASS1, KRT78, HOGA1, UQCRFS1, SQOR, MACROH2A2, C3, GSTM1, GATD3, H1-1, KRT19, S100A9, BAAT, ATP2A3, SCP2, DBI, ALB, SUCLG1, FABP1, ACTN4, EIF4G1, MTDH, TPM2, DECR1, PHYH, CISD3, PLAC8, EEF1A2, PRDX4, CCT7, DSP, UGT1A1, SUCLG2, B2M, PLG, COL6A1, PLIN2, ACOX2, SDHB, APMAP, SFXN1, CANX, NUCLEOLIN, CYP4A11, DNAJC3, SLC25A5, BGN, NDUFV2, HBB, RGN, TUFM, GLUL, RPL3, COX4I1, PGRMC1, LMNA, UQCRC2, GCLM, MATR3, EIF3A, SSB, NDUFA7, ATL3, ACAT1, H1-2, HSPE1, MGST1, TOP1, ACAD11, NDUFB1, CGN, EPRS1, SF3B1, OSTC, SERPINH1, TPM4, LMNB2, GAPDHS, HNRNPU, HNRNPL
Column: pone.0256016.s022.xlsx-Hoja_1-Chronological_omics_data_integration_disclose_mitochondrial_regulation_mechanisms_throughout_hepatocellular_carcinoma_development
Caption: modules with the expression of the following molecules: mitochondrial proteins, metabolites, and miRNAs genes (**S18 Table**)  DEP, miRNAs and metabolites log2 expression for WGCNA based integration.(XLSX)  Click here for additional data file

Genes (303): RAB10, SEC23A, HSD17B4, SLC38A3, PDIA4, VAT1, MYH9, ITGB1, COL4A2, SLC25A31, NDUFA2, RPS3, AGMAT, UQCRC2, APMAP, NDUFB11, ACSL1, REEP5, HSD17B13, TKFC, DSP, COL6A1, H1-3, ECI1, H2BC17, RPS9, HSPA9, HOGA1, H1-1, OTC, SPTBN1, RPS15, FN1, PTGR1, RPL10, SQOR, RPS26, GSTM1, TMEM256, TF, IQGAP3, NME2, KRT20, SULT1A1, CKAP4, AADAC, CISD3, ETFA, ATP5F1B, CYLD, CGN, FAM162A, BAAT, TUBB1, RPL32, GAPDHS, HSPD1, B2M, TUBA4A, NDUFB10, ATAD1, MATR3, PLEC, SNX3, TMT1B, HBB, HNRNPU, SDHA, RPL36A, ACADM, CYB5R3, ALB, LETM1, NONO, MAL2, APOE, PRDX4, HNRNPAB, PGRMC2, OSTC, AK4, GSTK1, GLUD1, RPL8, BDH1, EIF4G1, SPTAN1, GLG1, CDH2, COL4A5, RPS23, ATP5PO, ECHS1, PPIB, SLC27A5, ATL2, PLAC8, EGFR, UGT2B17, NPM1, COL1A2, NDUFS7, SUOX, SEC61B, GLYAT, MDH2, CYP2E1, MTDH, EIF3A, CCT7, HNRNPA2B1, TGM2, ANK2, FABP1, TOP1, CHCHD3, EPRS1, MTARC1, EPHX1, KRT2, PICALM, HMGCS1, KRT24, TPM2, FKBP11, RSL1D1, ANXA1, ASGR1, ACTN4, H3-5, MT-ATP8, CA3, VDAC1, YWHAE, NDUFA6, COL1A1, HDLBP, HMGB2, SLC25A5, SLC2A2, SCCPDH, HADHB, RPL23, NDUFB1, ASS1, H2AX, MACROH2A2, CTNNA1, C3, RPS2, NDUFV2, PHYH, SFXN1, UGP2, EHHADH, PRODH, HNRNPK, CHDH, ACAD11, UGT1A1, ATP5PB, GSTA2, H1-2, HNRNPA3, NDUFS4, PDIA6, H4C2, TPM1, SCP2, TECR, ST7L, SF3B1, HADHA, STOML2, RPL18, KHDRBS1, CYP1A1, DBI, REEP6, KRT78, SSB, RPS11, COX4I1, RDX, UGT1A3, SEC31A, NIPSNAP1, CYP4A11, ACTR3, SLC16A1, SSBP1, KTN1, TKT, PLIN2, GATD3, CPS1, RPL3, VAPB, EEF1G, HADH, MANF, TUFM, RIDA, LASP1, RTN4, FGB, RRBP1, SDHB, HSP90AA1, PRPH, HNRNPC, NUCLEOLIN, SERPINH1, PCBP2, ADH6, RPS12, FIS1, ACOX2, BGN, BHMT, CANX, ETFDH, ACAT1, CYP27A1, H1-5, SLC4A1, CMAS, HNRNPA1, RPLP0, UGT1A6, ATP2A3, ALDH2, LMNA, LAMP1, FGA, BSG, UGT2B15, MTHFD1, GSTM5, GGT1, KRT19, COL6A2, SUCLG2, DPP4, SOD1, DECR1, TPM4, ACOX1, FLNB, ATL3, S100A9, RAB14, SND1, CENPV, MTARC2, GCLM, LDHB, HNRNPL, EEF1A2, FTCD, H1-4, HNRNPH1, RPS29, YWHAZ, ACACB, TIMM50, RPL7, CFH, DNAJA1, GJB1, UQCRFS1, ECH1, CYB5B, EIF4A2, KIF1B, H2AZ2, PLG, DDX5, ACLY, USP40, MGST1, EIF2S1, PGRMC1, RGN, VCP, COXFA4, RPS5, VDAC3, SRSF7, ACSL5, DNAJC3, NDUFA7, LMNB2, HSPE1, SUCLG1, H1-0, SSR1, RPL13, ALDH3A2, MARCO, CYP2S1, BCO2, GLUL
Column: pone.0256016.s011.xlsx-Hoja1-Unnamed_1
Caption: two support vector machine (svm) models, as described in methods. Using all DEP information (**S7 Table**)  DEP used in classification model.(XLSX)  Click here for additional data file

Paper: PMC8360386
